Paper: PMC10039945
Gene lists read by software from the paper's tables and supplementary files (Rummagene). Names were converted to human gene symbols, whatever the organism studied; row order is not kept.

Column: 41419_2023_5743_MOESM1_ESM.docx-4-Target_gene
Caption: difference in the downregulation of ZNF334 expression in CRC tissues (p < 0.05, Fig. **1**)  Targeted DNA demethylation of the ZNF334 promoter inhibits colorectal cancer growth
Genes (9): DGKA PROM2 ZNF334 TET1 KDM4B CYP27B1 RSU1 TET3 TET2
